Paper: PMC7906903 (part 2 of 3)
Gene lists read by software from the paper's tables and supplementary files (Rummagene). Names were converted to human gene symbols, whatever the organism studied; row order is not kept.

Column: 41366_2020_716_MOESM2_ESM.xlsx-DEG_no-fusion-Gene_Symbol
Caption: displayed a gene fusion event, compared to 7 of the lipoma samples (Supplementary Table **S3**)  Supplementary Table S3
Genes (2100): A4GALT, AACS, AASDH, ABCA1, ABCA10, ABCA6, ABCA9, ABCB10, ABHD15, ABHD4, ABHD5, ABHD6, ABL1, ABTB2, ACACA, ACAP3, ACBD5, ACE, ACKR1, ACLY, ACO1, ACOT7, ACSM5, ACTB, ACTG1, ACTR6, ACVR1, ACVRL1, ACYP2, ADA, ADAM12, ADAM9, ADAMTS1, ADAMTS18, ADAMTS7, ADAMTSL2, ADCY5, ADCY9, ADCYAP1R1, ADGRA3, ADGRB2, ADGRD1, ADGRG6, ADH4, ADH5, ADIPOR2, ADISSP, ADK, ADM, ADORA1, ADPGK, ADRA1A, ADRB3, ADRM1, ADSS1, AEBP1, AFAP1, AGAP2, AGAP3, AGER, AGFG2, AGL, AGPAT1, AGT, AHCTF1, AHDC1, AHNAK2, AHR, AKAP9, ALAD, ALDH18A1, ALDH1A2, ALDH1A3, ALDH3B1, ALDH4A1, ALDH6A1, ALYREF, AMDHD2, AMIGO1, AMOT, AMPD3, ANGPT1, ANGPT4, ANGPTL4, ANGPTL8, ANKRD13B, ANKRD13D, ANKRD24, ANKRD33B, ANOS1, ANPEP, ANTXR2, ANXA1, AP5B1, APLP2, APOB, APOBEC3C, APOC1, APOE, APOL4, APPL2, APRT, AQP7, ARAP2, ARFIP1, ARGLU1, ARHGAP23, ARHGAP24, ARHGAP26, ARHGAP4, ARHGDIA, ARHGEF25, ARHGEF37, ARHGEF6, ARID3A, ARID5A, ARID5B, ARL11, ARL17A, ARL3, ARL4D, ARL5B, ARL6IP5, ARL8A, ARMCX2, ARPC4, ARRDC3, ARSI, ARVCF, ASB1, ASB13, ASNSD1, ASPH, ASS1, ATF2, ATF5, ATG14, ATL3, ATM, ATOSB, ATP10A, ATP13A3, ATP1B2, ATP2C1, ATP5MC2, ATP5ME, ATP5MF, ATP6AP2, ATP6V0A1, ATP6V0D1, ATP6V0E2, ATP6V1C2, ATP6V1F, ATP6V1G1, ATP8B4, ATPSCKMT, ATR, AUH, AVPI1, AXIN1, AXIN2, B3GNT5, BAG4, BAHCC1, BASP1, BBLN, BBS9, BCAR1, BCKDK, BCL2, BCL2A1, BCL2L1, BCL3, BCL6B, BCORL1, BDH1, BEGAIN, BEX4, BGN, BHLHE40, BLZF1, BMAL1, BMERB1, BMPR2, BMX, BNIP3L, BOC, BORCS7, BPHL, BPIFB2, BPNT2, BRF1, BRMS1, BROX, BTAF1, BTBD2, BTBD8, BTD, BTG2, C14orf39, C16orf89, C19orf12, C19orf47, C1D, C1QTNF7, C1orf115, C1orf159, C1orf162, C2CD2, C2CD5, C3AR1, C6orf120, C6orf132, C7, C8orf58, CA5B, CAAP1, CABLES1, CACFD1, CACNA1G, CACNB3, CADM2, CADM3, CALCRL, CAMKK2, CAP2, CAPN15, CAPN2, CAPN5, CARD19, CASS4, CAT, CAVIN2, CBLB, CBR3, CBX4, CCDC106, CCDC170, CCDC28A, CCDC3, CCDC47, CCDC57, CCDC85A, CCDC85B, CCDC88A, CCDC92, CCDC97, CCL14, CCL18, CCL2, CCL3L1, CCL4L2, CCL5, CCN1, CCN5, CCNG2, CCNYL1, CCR1, CD109, CD151, CD164, CD1C, CD24, CD276, CD2BP2, CD300A, CD300LB, CD34, CD46, CD48, CD52, CD53, CD72, CD79B, CD84, CD86, CDC25B, CDC40, CDC42EP1, CDC73, CDCP1, CDK16, CDK9, CDKN1C, CDKN2B, CDON, CEBPD, CEBPZOS, CELSR2, CENPB, CENPT, CEP131, CEP170B, CEP192, CEP290, CERS5, CES4A, CFAP20, CFAP45, CFAP57, CFAP69, CFH, CFL1, CFLAR, CHADL, CHCHD10, CHD3, CHD4, CHI3L2, CHMP5, CHN1, CHP1, CHPT1, CHRDL1, CHST1, CHST8, CHTF18, CHURC1, CIC, CILK1, CITED4, CKMT2, CLCN3, CLCN4, CLDN4, CLEC1A, CLEC7A, CLIC6, CLIP2, CLIP3, CLIP4, CLMP, CLSTN2, CLTA, CLU, CMC1, CMTM3, CMTM7, CNTN2, CNTNAP4, CNTROB, COBL, COBLL1, COL15A1, COL16A1, COL18A1, COL4A5, COL5A3, COL8A1, COLEC11, COPS5, COPS6, COQ8A, CORO1A, CORO2A, CORO2B, COX4I1, COX6B1, COX7B, COX8A, COXFA4L2, CPD, CPE, CPED1, CPNE4, CPQ, CPSF1, CPTP, CPXM1, CPXM2, CRACR2A, CRAT, CREB3L1, CREBRF, CRELD1, CRHR2, CRIM1, CRIP2, CRLF1, CROCC, CRYZ, CS, CSAD, CSF3, CSMD1, CSNK1G2, CSNK2B, CSPG5, CSRP2, CSTA, CTBP1, CTDSP1, CTDSPL, CTIF, CTNNAL1, CTSB, CTSH, CTSL, CTSS, CTU1, CUEDC1, CXCL2, CXCL8, CXXC5, CYB561A3, CYB5A, CYGB, CYP1A1, CYP1B1, CYP2C8, CYP4B1, CYS1, DAAM1, DAP, DBI, DBN1, DBP, DCP2, DDI2, DDIT3, DDIT4, DDO, DDR1, DDX24, DDX3X, DDX3Y, DEAF1, DEFB124, DEPP1, DGCR2, DGCR6L, DGKD, DGKI, DGKQ, DGKZ, DHCR24, DHCR7, DHRS11, DHRS9, DHRSX, DIAPH1, DIO2, DIO3, DIPK2A, DLG3, DLGAP4, DMAP1, DMD, DMKN, DMTF1, DMXL2, DNA2, DNAH6, DNAJB2, DNAJB4, DNAJB5, DNAJB9, DNAJC17, DNASE1L3, DNM1, DOCK8, DOK4, DOLPP1, DPM2, DPT, DPY19L2, DPY19L4, DPYSL2, DPYSL3, DRD1, DSC2, DSE, DSG2, DTD2, DTNA, DTX2, DTX3, DUSP4, DUSP7, DUSP8, DVL3, DYNC2LI1, DYNLL2, DYNLRB1, DYSF, EBF3, EBP, ECHDC3, ECHS1, ECI1, ECM2, ECSIT, EDA, EDEM3, EDF1, EDN1, EEF1D, EEF2, EEIG1, EEPD1, EFCAB12, EFEMP1, EFHB, EFHD1, EFNB1, EFNB3, EFS, EGFL6, EGR2, EHD1, EHHADH, EI24, EIF3F, EIF3G, EIF3K, EIF4A3, EIF4EBP1, EIF4G3, ELF2, ELK1, ELMO2, ELN, ELOB, ELOVL5, ELOVL6, ELOVL7, EMB, EMC10, EMD, EMILIN1, EML2, EML4, EMP1, EMX2, ENO2, ENOSF1, ENPP2, ENTPD1, EPB41L1, EPB41L4B, EPB42, EPN1, ERAP1, ERF, ERMP1, ERRFI1, ESPNL, ETFA, ETFDH, ETNK1, EVA1A, EVA1B, EXOC1, EXOSC6, EXT2, EYA1, F11R, F3, F8, F8A1, FAAP100, FABP5, FADS1, FADS2, FAM107A, FAM107B, FAM110D, FAM117A, FAM162B, FAM174C, FAM184A, FAM199X, FAM241A, FAM53B, FAM76B, FAM78B, FAM89B, FAR2, FARSA, FASTK, FAU, FBL, FBLIM1, FBLN2, FBLN7, FBN1, FBRS, FBXL15, FBXO32, FBXO44, FBXO8, FBXW5, FCER2, FCGBP, FCGR3A, FCHO2, FCN1, FCN2, FERMT2, FFAR4, FGD1, FGF2, FGFR1OP2, FGFR2, FGGY, FGL2, FHIP2A, FHL1, FHL3, FHOD1, FHOD3, FIBP, FILIP1L, FKBP10, FKBP1A, FLCN, FLNC, FLOT2, FLYWCH2, FMNL1, FMNL3, FMO2, FMO3, FN3KRP, FNDC1, FNDC4, FNIP1, FOXC1, FOXJ3, FPGS, FPGT, FPR3, FRA10AC1, FRAT2, FREM1, FRMD4B, FSIP2, FSTL1, FUOM, FXYD5, FZR1, G0S2, G6PD, GABRE, GADD45B, GADD45G, GAL3ST4, GALNT1, GALNT15, GALNT16, GALNT5, GAMT, GAS1, GASK1B, GATAD2A, GATD3, GBE1, GBP2, GCAT, GCK, GCLC, GCLM, GDI1, GFPT2, GGT5, GGTA1, GHR, GIMAP7, GIPC1, GJA1, GJA5, GJC3, GLB1L2, GLDN, GLI2, GLIPR1L2, GLIPR2, GLIS1, GLP2R, GLRB, GLRX5, GLUL, GLYAT, GMFB, GNA11, GNAI1, GNAI2, GNAL, GNB2, GNL1, GNL3L, GNS, GOLGA8A, GOLGA8N, GOLT1B, GPAA1, GPC6, GPER1, GPHN, GPM6A, GPR146, GPR34, GPR88, GPRC5C, GPSM1, GPX3, GRB14, GRHL1, GRK3, GRK6, GSAP, GSTM3, GSTM5, GSTT2B, GTF2H2, GTF2I, GTPBP1, GYG2, GYPC, GYS1, GZMA, GZMH, H1-0, H1-10, HACD2, HACE1, HADHB, HAPLN3, HBA1, HBA2, HBB, HBP1, HCFC1R1, HDAC3, HDAC7, HDGFL2, HECA, HECW2, HELZ, HEMK2, HERPUD1, HES1, HFE, HGH1, HIBCH, HIC1, HIF3A, HIGD1B, HIVEP3, HK1, HLA-DPA1, HLA-DQA1, HLA-DRA, HLA-DRB1, HLA-DRB5, HLX, HMCN2, HMG20B, HMGA1, HMGB2, HMGCR, HNMT, HNRNPM, HNRNPUL1, HOMER3, HOOK2, HOPX, HOXA10, HOXA11, HOXA3, HOXA5, HOXB3, HOXB4, HOXB5, HOXB7, HOXB8, HOXC10, HOXC4, HOXC8, HOXC9, HP, HP1BP3, HRC, HS3ST2, HSD11B1, HSD11B2, HSD17B10, HSD17B12, HSD17B4, HSD3B7, HSDL2, HSF4, HSP90AB1, HSPA1A, HSPA1B, HSPA2, HSPA8, HSPB1, HSPB7, HSPB8, HSPG2, HTRA3, HUNK, HYAL1, ICAM1, ID1, ID2, IDH3G, IDUA, IER3, IER5, IFFO1, IFFO2, IFI27, IFITM1, IFITM3, IFNGR1, IFNGR2, IGDCC4, IGF2, IGF2BP2, IGFBP3, IGFBP4, IGFBP6, IGSF6, IGSF8, IKZF5, IL15RA, IL1R1, IL1RN, IL20RB, IL32, IL33, IL4I1, IL6, IL6ST, IMPA2, IMPDH2, INKA1, INTU, IP6K2, IQCB1, IQCN, IQSEC3, IRAK2, IRF5, IRS1, IRS2, ISCA1, ISLR2, ISM1, ITGA1, ITGA11, ITGA8, ITGAM, ITGAV, ITGAX, ITGB1, ITGB2, ITGB4, ITIH5, ITM2B, ITM2C, ITPKB, ITPR1, ITSN1, ITSN2, JADE2, JAK2, JAK3, JAM2, JAZF1, JCHAIN, JDP2, JHY, JKAMP, JMJD4, JMY, JUND, JUP, KATNBL1, KAZALD1, KCNB1, KCND2, KCND3, KCNIP3, KCNJ5, KCNK15, KCNK5, KCNK6, KCTD2, KHDC4, KIAA0040, KIF17, KIF21B, KIF22, KIF25, KIFBP, KIFC3, KLF4, KLF9, KLHDC2, KLHL21, KLHL24, KLHL25, KLHL29, KLRG1, KREMEN1, KRT14, KRT16, KRT18, KRT79, KTN1, KYNU, L3HYPDH, LAMA1, LAMA3, LAMB1, LAMB2, LAMB3, LAP3, LARP4, LARP6, LASP1, LCP1, LDAH, LDLR, LDLRAD2, LDLRAD3, LDOC1, LENG9, LEP, LEPR, LFNG, LGALS12, LGALS3BP, LGR4, LIFR, LILRB3, LILRB4, LIMCH1, LIN7A, LITAF, LMBRD1, LMBRD2, LMCD1, LMF1, LMX1B, LNPEP, LOC102724023, LOC102724594, LOX, LOXL4, LPAR1, LPAR6, LRFN3, LRP1, LRP1B, LRP5, LRP6, LRRC1, LRRC2, LRRC20, LRRC25, LRRC3, LRRC37A2, LRRC39, LRRN4CL, LSP1, LST1, LTBP2, LTBP4, LURAP1L, LVRN, LY6E, LY86, LYPLA2, LYST, LYVE1, LYZ, LZTS1, LZTS2, MAFB, MAMDC2, MAMDC4, MAN1A1, MAN1B1, MAN2A2, MANEA, MAOA, MAOB, MAP1A, MAP2K3, MAP2K6, MAP3K10, MAP3K20, MAP3K5, MAP4K2, MAP7D1, MAP9, MAPK3, MAPK8IP1, MAPK8IP2, MAPKAPK2, MARCHF1, MARCHF3, MARCHF9, MARCO, MARK4, MAT2B, MATN2, MATR3, MBD3, MBD6, MBNL2, MBTD1, MCEE, MCL1, MCM8, MCRIP1, MCTP1, MDFIC, MDH1, MDK, MDM2, ME1, MED16, MED22, MEDAG, MEGF9, MEIS1, MERTK, MET, METTL26, METTL27, MEX3D, MFAP4, MFSD1, MGMT, MGST1, MICA, MICAL1, MID1IP1, MIDN, MIEF1, MIER2, MIGA2, MINPP1, MIS18BP1, MITF, MKX, MLF2, MLPH, MLST8, MLXIPL, MMAB, MMEL1, MMP14, MMP15, MMP24OS, MMP28, MMP9, MMRN1, MN1, MNDA, MOB3A, MOGAT1, MON2, MOSPD2, MOSPD3, MPC1, MPC2, MPDZ, MPV17L, MPV17L2, MPZ, MPZL1, MPZL2, MREG, MRGBP, MRGPRF, MRPL21, MRPL28, MRPS15, MRPS34, MRS2, MRTFB, MS4A4A, MS4A4E, MSR1, MSRA, MSRB1, MSRB3, MSX1, MT-ATP6, MT-CO3, MT-ND1, MT-ND6, MTCL2, MTDH, MTG2, MTREX, MTRF1, MTSS2, MTURN, MUTYH, MVD, MXRA7, MYADM, MYO16, MYO1B, MYO1C, MYO1F, MYO5C, MYRIP, MYSM1, MYZAP, MZT2A, MZT2B, N4BP2, N4BP3, NAA50, NAA60, NAALADL1, NAB1, NAB2, NABP1, NAMPT, NARF, NAV3, NCF2, NCK1, NCOR2, NCS1, NDFIP1, NDRG1, NDRG2, NDST1, NDUFA3, NDUFB10, NDUFB11, NDUFB7, NDUFB9, NELL2, NEO1, NET1, NFATC2, NFATC4, NFE2L1, NFIC, NFKB2, NFKBIA, NFKBIZ, NHERF1, NHLRC3, NIBAN1, NIBAN2, NIPAL2, NIPSNAP3A, NIPSNAP3B, NKTR, NLGN1, NLGN2, NLGN4X, NLN, NLRC4, NLRP3, NME1, NMRK1, NNMT, NNT, NOCT, NOMO3, NONO, NOP53, NOS2, NOTCH3, NOXA1, NPAS2, NPIPB2, NPL, NPR3, NPRL3, NPTN, NPY5R, NQO1, NR2C1, NR2F6, NR3C1, NR4A1, NR4A2, NRCAM, NRM, NRP2, NRSN2, NSA2, NSMF, NT5C3B, NT5DC1, NUBP2, NUDC, NUDT12, NUDT7, NUDT8, NUMBL, NUPR1, NUTM2D, NWD2, NXPH4, OCIAD1, OGA, OGFR, OGT, OLFM2, OLFML2B, OMA1, OPN4, OPTN, OR51E1, ORM1, ORM2, OSBPL10, OSER1, OSGIN2, OSR1, OSTM1, OTUD7B, OXCT1, OXER1, OXR1, P2RX6, P2RY12, P2RY13, P3H3, PACSIN3, PAF1, PALM, PAPPA2, PAXX, PBX3, PCBP4, PCDH12, PCDH19, PCDH7, PCDH9, PCGF2, PCK1, PCK2, PCLO, PCMTD1, PCMTD2, PCNX2, PCOLCE, PCOLCE2, PCSK2, PCSK5, PCYOX1, PDCD4, PDE3A, PDE4A, PDE5A, PDE8B, PDGFA, PDGFB, PDGFC, PDGFRB, PDHX, PDK1, PDK4, PDLIM4, PDLIM7, PDPR, PDZD2, PDZD7, PDZK1IP1, PDZRN3, PEAR1, PEBP4, PEG3, PELI1, PELI3, PEPD, PERP, PFDN5, PFKFB3, PGAP4, PGAP6, PGLS, PGM1, PGM3, PGP, PHB2, PHF1, PHF12, PHF23, PHLDA1, PHLDB2, PICK1, PIEZO2, PIGF, PIGL, PIGV, PIK3AP1, PIK3C2A, PIK3IP1, PIK3R4, PIK3R5, PIP4K2B, PIR, PISD, PITPNC1, PITPNM2, PITRM1, PITX2, PKD1L2, PKM, PKN1, PKN2, PKP2, PLA1A, PLA2G2A, PLA2G4A, PLA2G4C, PLA2G5, PLA2G7, PLAT, PLCB4, PLCD3, PLCXD1, PLCXD3, PLEC, PLEK, PLEKHA2, PLEKHA4, PLEKHF1, PLEKHH3, PLGLB1, PLIN2, PLK3, PLLP, PLOD2, PLPP1, PLPP3, PLPPR2, PLVAP, PLXDC1, PLXNA3, PLXNA4, PLXND1, PMEPA1, PMS2, PNISR, PNMA3, PNMA8A, PNMA8B, PNPLA3, PNPLA8, POLD2, POLI, POM121C, POMC, POMZP3, PON2, POU6F1, PPA1, PPCDC, PPDPFL, PPFIBP2, PPL, PPM1D, PPM1G, PPM1H, PPP1R12C, PPP1R16B, PPP1R1A, PPP1R1B, PPP1R3B, PPP1R9B, PPP2R1B, PPP2R3B, PPP2R3C, PPP2R5B, PPP3R1, PPP6R2, PPWD1, PQBP1, PRCD, PRCP, PRDM10, PRDX3, PRDX5, PRELP, PREX1, PREX2, PRICKLE2, PRIMA1, PRKACA, PRKAG2, PRKAR2B, PRKCB, PRKCSH, PRKD2, PRKRIP1, PRMT2IP, PROK1, PRPF39, PRPH2, PRR14, PRR15, PRR3, PRR5L, PRRC2A, PRRG4, PRRT4, PRRX1, PRRX2, PRXL2B, PSMC6, PSMG3, PSORS1C1, PSRC1, PSTPIP1, PTAFR, PTCH2, PTEN, PTGES, PTGES2, PTGIS, PTK2B, PTMS, PTP4A3, PTPRB, PTPRC, PTPRE, PTPRG, PTPRM, PTPRO, PTPRQ, PTPRS, PTPRT, PTPRU, PWP2, PXDN, PYCR3, PYGL, PYROXD2, PYURF, R3HCC1, RAB11FIP1, RAB15, RAB1A, RAB34, RAB3C, RAB3IL1, RAB5B, RAB9A, RACK1, RAD21, RAD23B, RAD9A, RAMP2, RAMP3, RANBP2, RARA, RARG, RASD1, RASGRF2, RASL10B, RASSF7, RAVER2, RBFOX2, RBL2, RBM17, RBM3, RBP1, RCAN1, RCL1, RCN1, RCN2, RDH5, REEP2, REEP6, RET, RETREG1, RETREG2, RETSAT, RGCC, RGMA, RGMB, RGPD8, RGS14, RGS3, RHBDD2, RHOB, RHOBTB3, RHOC, RHOD, RHOU, RHPN1, RICTOR, RIDA, RIN1, RIOK3, RIPOR3, RMDN2, RMND5A, RNASEH2B, RNF122, RNF126, RNF14, RNF141, RNF144B, RNF146, RNF152, RNF157, RNF187, RNF208, RNF212, RNF217, RNFT1, RNPC3, RNPEP, ROBO3, ROBO4, RORC, RPL10, RPL10A, RPL11, RPL12, RPL13, RPL13A, RPL14, RPL18, RPL18A, RPL19, RPL21, RPL23, RPL23A, RPL24, RPL26, RPL27, RPL27A, RPL28, RPL29, RPL3, RPL32, RPL35, RPL36, RPL36AL, RPL37, RPL37A, RPL38, RPL39, RPL39L, RPL4, RPL41, RPL5, RPL6, RPL7A, RPL8, RPL9, RPLP1, RPLP2, RPS11, RPS13, RPS14, RPS15, RPS15A, RPS16, RPS2, RPS24, RPS25, RPS26, RPS27, RPS28, RPS3A, RPS4X, RPS4Y1, RPS6KA1, RPS8, RPS9, RPSA, RPUSD1, RRAGC, RRAGD, RRP36, RSPO3, RSRC1, RTKN, RTL8A, RTN1, RTN4, RTN4RL1, RUSC1, RUVBL2, S100A10, S100A13, S100A16, S100A8, S100A9, S1PR1, S1PR2, SAA1, SAA2, SACK1H, SACM1L, SAMD1, SAMD4B, SAMD8, SAMD9L, SAP130, SART1, SASH1, SASH3, SC5D, SCARA3, SCARF2, SCD, SCGN, SCIN, SCNN1B, SCOC, SCPEP1, SCRN3, SDHC, SDS, SEC62, SELE, SELENOM, SELENOP, SELENOT, SELP, SEMA3B, SEMA3C, SEPTIN1, SEPTIN9, SERINC1, SERPINA1, SERPINA5, SERPINB1, SERPINE2, SESN1, SESN2, SESTD1, SETD1A, SF3A2, SF3B1, SF3B4, SFRP2, SFXN2, SFXN3, SFXN5, SGCB, SGK1, SH3BGRL2, SH3BGRL3, SH3D19, SH3GL1, SH3PXD2A, SH3PXD2B, SHISA4, SHISA5, SHISA6, SHMT2, SHOX2, SIAE, SIDT2, SIRAL2, SIX1, SKAP2, SKIC3, SLA, SLAIN1, SLAMF7, SLC10A7, SLC14A1, SLC16A11, SLC16A2, SLC16A7, SLC17A7, SLC19A2, SLC19A3, SLC1A3, SLC22A17, SLC25A1, SLC25A11, SLC25A20, SLC25A22, SLC25A39, SLC25A43, SLC25A6, SLC27A2, SLC2A11, SLC2A3, SLC2A4, SLC2A4RG, SLC2A5, SLC2A8, SLC31A2, SLC35A3, SLC35B3, SLC35F5, SLC36A1, SLC38A2, SLC38A9, SLC39A11, SLC39A14, SLC3A2, SLC40A1, SLC45A1, SLC49A4, SLC4A4, SLC5A3, SLC66A2, SLC66A3, SLC6A8, SLC7A8, SLC9A1, SLFN5, SLX9, SMAD7, SMARCD2, SMARCD3, SMDT1, SMIM10, SMIM29, SMTN, SNAPC2, SNED1, SNF8, SNN, SNRNP25, SNTB1, SNX10, SNX13, SNX21, SNX22, SNX30, SNX6, SNX9, SOCS3, SOD2, SORBS1, SORBS3, SORD, SORL1, SOWAHA, SOX12, SOX18, SOX4, SPATA2L, SPATA33, SPATS2, SPEF2, SPG11, SPG21, SPG7, SPIDR, SPINDOC, SPINK5, SPIRE2, SPON2, SPP1, SPRY1, SPRY4, SPRYD3, SPTLC1, SRC, SRCIN1, SREBF1, SRF, SRGAP3, SRGN, SRM, SRPX, SRRT, SRSF11, SSB, SSBP4, SSR2, ST14, STAP2, STARD10, STAT2, STAT4, STC1, STEAP1, STEAP2, STK17A, STK17B, STK32A, STMN3, STOX1, STRADB, STRN4, STT3B, STX16, STX4, STX5, STX7, STX8, SUMF1, SUN1, SUN2, SURF4, SVEP1, SYCE1L, SYK, SZRD1, TACC2, TACR1, TACSTD2, TAF13, TAF1C, TAFA5, TAGAP, TAGLN2, TALDO1, TAPBP, TAPBPL, TBC1D1, TBC1D10B, TBC1D15, TBC1D24, TBC1D25, TBC1D4, TBCB, TBKBP1, TBX15, TBX18, TBX2, TBX3, TBXAS1, TCEA2, TCEAL3, TCF3, TCF7, TCF7L1, TCIM, TCN2, TCP11L2, TDRD6, TEAD1, TEAD3, TEDC1, TEK, TENM4, TENT5B, TESK1, TET2, TFB2M, TFCP2L1, TFDP1, TFEB, TFEC, TFF3, TFRC, TGFB1I1, TGFB3, TGM2, THAP12, THAP4, THAP7, THBD, THBS1, THOC5, THRB, THRSP, THSD7A, THYN1, TIA1, TIMM13, TIMP4, TINCR, TIPARP, TIPE1, TLCD1, TLCD2, TLCD4, TLL1, TLN1, TLN2, TLNRD1, TLR3, TLR4, TLR7, TLR8, TM9SF4, TMBIM1, TMCC2, TMCC3, TMED5, TMED7, TMEM100, TMEM116, TMEM120A, TMEM121, TMEM126B, TMEM140, TMEM14B, TMEM163, TMEM170B, TMEM176B, TMEM201, TMEM204, TMEM230, TMEM37, TMEM45A, TMEM52, TMEM59, TMEM64, TMEM74B, TMEM9, TMSB4X, TMT1A, TMTC1, TMUB1, TMX3, TMX4, TNFAIP3, TNFAIP8, TNFRSF10D, TNFRSF12A, TNFRSF14, TNFRSF21, TNFRSF4, TNFSF10, TNFSF12, TNIP1, TNK2, TNS3, TOB1, TOMM22, TOMM40, TOP1MT, TOR1AIP1, TOR4A, TOX2, TP53, TP53I11, TP53INP1, TPPP, TPPP3, TPRG1, TPRG1L, TPSD1, TPST2, TRABD, TRAF2, TRAPPC2L, TRAPPC8, TREM2, TRIB3, TRIM14, TRIM23, TRIM28, TRIM47, TRIM50, TRIM8, TRIP10, TRIP6, TRMT112, TRMT61B, TRUB1, TSC1, TSC22D1, TSC22D3, TSPAN12, TSPAN3, TSPO, TSPYL2, TSR1, TTC12, TTC14, TUBB, TUBB2A, TUBB2B, TUBG1, TVP23B, TXNIP, TYW1B, U2AF1, U2AF1L4, UAP1L1, UBA3, UBALD1, UBE2M, UBE2QL1, UBE2S, UBL4A, UBR3, UBTD1, UBTF, UBXN1, UBXN11, UBXN6, UCHL1, UCP2, UGCG, UGGT1, UGP2, UNC5B, UNC5C, UNG, UPP1, UQCRC1, UQCRH, URM1, UROS, USF3, USO1, USP18, USP6NL, USP9Y, UTRN, VAMP2, VARS2, VAV1, VAV2, VCAM1, VEGFA, VEGFC, VGLL3, VLDLR, VPS26B, VPS37B, VPS37D, VPS50, VPS9D1, VSIR, WASHC1, WASHC4, WBP2, WDPCP, WDR18, WDR20, WDR7, WDR86, WHRN, WNT5B, WWC1, XRCC1, XRRA1, XYLT2, YAP1, YBEY, YBX2, YIPF4, YKT6, YPEL2, YTHDF3, ZBED8, ZBTB34, ZBTB37, ZBTB38, ZBTB4, ZBTB41, ZBTB42, ZBTB47, ZBTB7A, ZC3HAV1L, ZDHHC1, ZDHHC11, ZDHHC11B, ZDHHC17, ZDHHC8, ZFAND5, ZFC3H1, ZFTA, ZFYVE1, ZIC4, ZMAT1, ZMIZ2, ZMYND19, ZNF106, ZNF154, ZNF280D, ZNF302, ZNF318, ZNF33B, ZNF358, ZNF385A, ZNF404, ZNF496, ZNF503, ZNF575, ZNF589, ZNF629, ZNF655, ZNF664, ZNF671, ZNF672, ZNF703, ZNF865, ZNF880, ZP3, ZRANB2, ZSWIM6, ZXDC, ZYX
